Paper: PMC8967178 (part 3 of 3)
Source: Rummagene, which extracts columns of genes from supplementary tables. Genes are given as human symbols even where the study used another organism, and not in the table's order.

Column: Table_2.XLSX-Sheet1-external_gene_name
Caption: and controls was conducted, as shown in the volcano plot of DEGs (Figure 2C, **Supplementary File 2**)  Differentially expressed genes in GSE52093  Click here for additional data file
Genes (2394): A4GALT, AAR2, AARS1, ABCA1, ABCB8, ABCC1, ABHD15, ABHD16B, ABHD17A, ABI2, ABITRAM, ABL1, ABL2, ABLIM1, ABLIM3, ABR, ABTB1, ACAN, ACKR3, ACO2, ACOT2, ACSF3, ACTB, ACTR1A, ACVR1, ACVR1B, ADAMTS1, ADAMTS15, ADAMTS2, ADAMTS4, ADAMTS8, ADAMTS9, ADAMTSL3, ADAP2, ADAR, ADARB1, ADAT3, ADCY5, ADCY6, ADCY7, ADCY9, ADCYAP1R1, ADGRA2, ADGRE5, ADGRG3, ADGRL2, ADHFE1, ADIPOR2, ADIRF, ADM, ADNP, ADO, ADPRHL1, ADRA1B, ADRA2C, AEBP1, AEBP2, AEN, AFAP1, AFF1, AFF4, AFG2A, AGAP3, AGPAT1, AGPAT5, AGT, AHDC1, AHI1, AHNAK, AHNAK2, AHR, AKAP1, AKAP11, AKAP12, AKAP13, AKAP17A, AKAP8, AKIRIN1, AKIRIN2, AKNA, ALDH1B1, ALDH3A2, ALDH3B1, ALG11, ALKBH4, ALPK3, AMBRA1, AMIGO2, AMMECR1L, AMOT, AMOTL1, ANGEL1, ANGPT2, ANGPT4, ANGPTL1, ANGPTL4, ANKFY1, ANKH, ANKHD1, ANKIB1, ANKLE2, ANKRD10, ANKRD11, ANKRD27, ANKRD40, ANKRD50, ANKRD6, ANKRD9, ANKS1A, ANLN, ANO10, ANTXR1, ANXA2, AOC3, AOPEP, AP1G1, AP3D1, AP3M2, AP3S2, AP5B1, APBA1, APBB2, APCDD1, APCDD1L, APLNR, APOBR, APOE, APOL1, APOL2, APOL3, APOL6, AQP3, AR, ARAP3, ARF6, ARFGAP1, ARFRP1, ARHGAP1, ARHGAP11A, ARHGAP23, ARHGAP24, ARHGAP25, ARHGAP32, ARHGAP35, ARHGAP6, ARHGDIA, ARHGEF10L, ARHGEF12, ARHGEF15, ARHGEF17, ARHGEF2, ARHGEF26, ARHGEF3, ARHGEF39, ARHGEF40, ARID1A, ARID1B, ARID2, ARID4B, ARID5A, ARID5B, ARIH1, ARL10, ARL14, ARL4C, ARL4D, ARMC6, ARMC7, ARMCX1, ARMCX4, ARMCX6, ARMH3, ARPC4-TTLL3, ARPIN-AP3S2, ARRB1, ARSJ, ARVCF, ASB1, ASB13, ASB16, ASB6, ASB8, ASH1L, ASXL1, ASXL2, ATF4, ATF6, ATG101, ATG2A, ATG4A, ATG4B, ATN1, ATOH8, ATP10A, ATP10D, ATP11A, ATP1B1, ATP2B4, ATP5MF-PTCD1, ATP6AP1, ATP6V0B, ATP7B, ATRIP, ATRN, ATXN1, ATXN1L, ATXN7L3B, AUTS2, AXIN1, B3GALT6, B3GNT2, B3GNT9, B4GALNT3, B4GALT2, B4GALT5, BACE1, BAHCC1, BAHD1, BAIAP2L1, BAIAP3, BAMBI, BASP1, BAZ1B, BBS5, BBX, BCAR1, BCCIP, BCL11B, BCL2, BCL2L1, BCL2L13, BCL7B, BCL7C, BCL9, BCL9L, BCORL1, BCR, BDNF, BET1L, BEX3, BHLHE40, BHLHE41, BICD1, BICD2, BICRA, BICRAL, BIN3, BIVM-ERCC5, BLOC1S3, BLOC1S4, BLTP3A, BMF, BMP1, BMP2, BMP4, BNC2, BNIP3L, BORCS6, BORCS8, BPNT2, BPTF, BRD10, BRD2, BRD3, BRD3OS, BRD8, BRI3BP, BRWD1, BSDC1, BSN, BTBD2, BTBD3, BTBD7, BTBD9, BTG1, BTN3A1, BYSL, C10orf105, C11orf24, C11orf68, C11orf86, C11orf96, C19orf12, C1QB, C1QC, C1QTNF1, C1QTNF5, C1R, C1RL, C1S, C1orf198, C1orf21, C1orf216, C1orf226, C2CD2, C2orf81, C3orf38, C5AR1, C6orf120, C6orf47, C6orf89, C7orf25, CA12, CABIN1, CABLES1, CACNA1A, CACNA1C, CACNA1F, CACNA1H, CALM3, CAMK2G, CAMKK1, CANT1, CAPN15, CARNS1, CARS1, CASKIN2, CASP7, CASP8AP2, CASZ1, CAVIN1, CBLL1, CBR1, CBX4, CBX6, CCAR2, CCBE1, CCDC102A, CCDC107, CCDC121, CCDC127, CCDC152, CCDC174, CCDC180, CCDC184, CCDC3, CCDC57, CCDC71, CCDC71L, CCDC8, CCDC80, CCDC85B, CCDC88B, CCDC9, CCDC92, CCDC9B, CCM2, CCN1, CCN2, CCNL2, CCPG1, CCR1, CCR7, CD14, CD163, CD248, CD274, CD37, CD40, CD59, CD68, CD72, CD93, CD99L2, CDC42BPA, CDC42BPB, CDC42EP3, CDC42EP4, CDC50A, CDC50B, CDH11, CDK12, CDK13, CDK16, CDK9, CDKN1B, CDKN2AIP, CDKN2B, CDR2, CDR2L, CDYL, CEBPA, CEBPB, CEBPD, CEBPG, CELSR3, CENPB, CENPX, CEP170B, CEP192, CEP250, CEP295NL, CEP68, CES2, CFAP410, CGRRF1, CHAF1A, CHD2, CHD3, CHD4, CHD6, CHD9, CHERP, CHGB, CHIC1, CHMP1A, CHMP1B, CHMP6, CHPF, CHPF2, CHST1, CHST14, CHST15, CHST3, CHSY1, CHSY3, CHTOP, CIAO1, CIC, CIMAP1B, CIPC, CITED4, CKAP4, CKAP5, CLCF1, CLCN7, CLEC10A, CLEC16A, CLEC3B, CLINT1, CLIP1, CLIP2, CLMP, CLPTM1, CLU, CMC2, CMKLR1, CMTM6, CNKSR3, CNNM2, CNNM4, CNOT12, CNOT9, CNP, CNPY3, CNST, COA7, COBL, COBLL1, COG1, COG8, COIL, COL13A1, COL18A1, COL27A1, COL5A1, COL6A1, COL6A3, COL8A1, COL8A2, COLEC12, COLGALT1, CORO1B, COX7A2L, CPEB4, CPOX, CPS1, CPSF7, CPTP, CPXM2, CRACR2A, CRAMP1, CRAT, CREBBP, CREBRF, CREBZF, CRIM1, CRMP1, CRTC1, CRTC3, CRYAB, CRYBG1, CRYBG3, CSDE1, CSF1, CSK, CSNK1E, CSNK1G2, CSPG4, CSRNP1, CSTF2T, CTCF, CTDP1, CTDSP2, CTIF, CTNNB1, CTSB, CTSO, CTSZ, CTTN, CUX1, CX3CL1, CXCR4, CYB5D1, CYBC1, CYP11A1, CYP1B1, CYTH2, CYTH3, CYTH4, CYTIP, DAAM2, DAB2, DAB2IP, DACT1, DAG1, DAGLB, DAPK3, DBNDD2, DCAF5, DCAF8, DCHS1, DCLK2, DCUN1D4, DDI2, DDIT4, DDIT4L, DDR2, DDX17, DDX19A, DDX24, DDX3Y, DDX42, DDX54, DEAF1, DEDD, DEDD2, DENND1A, DENND2A, DENND5B, DENND6A, DEPDC5, DEPP1, DGCR2, DHCR24, DHRS3, DIAPH1, DIDO1, DIO3, DIP2A, DIPK2A, DIRAS3, DIS3L, DISP2, DKK3, DLG3, DLG5, DLGAP4, DMAP1, DMWD, DNAJA1, DNAJB1, DNAJB4, DNAJB5, DNAJC14, DNASE1, DOK4, DPY19L3, DPYSL3, DSP, DST, DSTYK, DTD2, DUSP1, DUSP3, DUSP6, DUSP7, DYNC1H1, DYNC1LI2, DYRK1A, DYRK2, DYRK3, E4F1, ECM2, EDEM3, EEF1E1, EEF2, EEPD1, EFHD2, EFNB2, EGFR, EGLN1, EGLN2, EGLN3, EGR1, EHBP1L1, EHD1, EHD2, EHD4, EID1, EIF4G1, EIF4G2, ELAC2, ELK3, ELL, ELOA, EMC1, EME2, EMG1, EMILIN1, EMILIN2, EMP2, EMSY, ENAH, ENDOD1, ENG, EP300, EP400, EPAS1, EPB41, EPDR1, EPG5, EPHA2, EPHB6, EPPK1, ERBB4, ERBIN, ERC1, ERCC1, ERCC4, ERCC5, ERF, ERG, ERP29, ERRFI1, ETS1, ETS2, ETV3, ETV6, EVA1B, EVC, EVI5L, EXOC3, EXOC7, EXOC8, EXOSC2, EXOSC4, EXOSC6, EXOSC7, EXT1, EXT2, F2R, FAAP100, FAAP20, FAM107B, FAM110B, FAM131A, FAM13A, FAM13B, FAM168A, FAM174B, FAM193B, FAM20B, FAM20C, FAM217B, FAM222B, FAM53B, FAM53C, FAM89B, FANCA, FARS2, FAT1, FAT3, FAT4, FBLN2, FBLN5, FBRS, FBXL14, FBXL15, FBXL19, FBXL3, FBXL7, FBXO16, FBXO31, FBXO32, FBXO38, FBXO41, FBXO42, FBXO46, FBXW7, FBXW8, FEM1B, FGD4, FGF14, FGFR2, FGL2, FHIP1B, FHIP2B, FHL3, FIBIN, FILIP1L, FKBP10, FKBP15, FKRP, FLAD1, FLCN, FLNA, FLT4, FMOD, FNBP1, FNIP2, FOS, FOSB, FOSL2, FOXC1, FOXK1, FOXK2, FOXN2, FOXN3, FOXO1, FOXO4, FOXP1, FOXS1, FPR1, FRAT1, FRAT2, FREM1, FRMD6, FRS2, FRYL, FSTL3, FTH1, FURIN, FUT4, FYTTD1, FZD1, FZD4, FZD6, FZD7, FZD8, FZR1, GAB1, GAB2, GABPB1, GADD45B, GADD45G, GAL3ST4, GALM, GALNS, GALNT15, GALNT17, GALNT2, GALNT5, GAMT, GAREM1, GAS1, GAS2L1, GASK1B, GATA6, GATAD2A, GATAD2B, GBA2, GBGT1, GCC1, GDE1, GDF10, GDF5, GDF6, GDF7, GFOD1, GGA3, GID8, GIGYF2, GIMAP1, GIMAP6, GINM1, GINS2, GJA1, GJA4, GJA5, GK5, GLDN, GLI2, GLIS2, GLT8D1, GLYR1, GMEB1, GMEB2, GMPPB, GNA11, GNA12, GNA13, GNG4, GOLGA3, GOLGB1, GOLPH3, GON4L, GPANK1, GPAT4, GPATCH2, GPATCH2L, GPATCH4, GPATCH8, GPC1, GPR107, GPR161, GPR162, GPR17, GPRASP1, GPRC5A, GPRC5B, GPRC5C, GPRIN3, GPX3, GRIK5, GRSF1, GRWD1, GSG1L, GSPT2, GUCD1, GYPC, H2AC21, H2AC6, H2AX, H2BC21, H6PD, HACL2, HAND2, HARS2, HCFC1, HCK, HDHD3, HDLBP, HDX, HEATR6, HECA, HECTD4, HEG1, HELZ2, HEMK1, HERC1, HERC2, HERPUD2, HEXIM1, HEYL, HGH1, HHIPL1, HIC1, HIC2, HIGD2A, HIPK1, HIPK2, HIVEP2, HLA-DQB1, HLCS, HLF, HLX, HMGCS1, HNRNPA0, HNRNPF, HNRNPH2, HNRNPU, HNRNPUL1, HNRNPUL2, HOMEZ, HPS4, HPS6, HRAS, HRCT1, HRH1, HS3ST3B1, HSD17B8, HSPA12B, HSPA13, HSPA14, HSPA8, HSPB2, HSPG2, HTR7, HTRA1, HTRA3, HYAL2, ICAM1, ICE1, ICMT, IER2, IER3, IER5, IER5L, IFITM10, IFNAR1, IFNAR2, IFNGR2, IFT54, IGF1R, IGF2R, IGFBP3, IGFBP5, IGFN1, IGSF10, IGSF9B, IKBKB, IL10RA, IL16, IL17RA, IL4R, IL6R, IL6ST, IL7R, ILF3, IMP3, INAFM2, INF2, ING1, INHBA, INKA1, INKA2, INO80D, INPP1, INPP5F, INSR, INSYN1, INTS11, INTS5, IP6K1, IPO9, IQCJ-SCHIP1, IQSEC1, IRAG1, IRAK3, IRF2BP1, IRF2BP2, IRF2BPL, IRGQ, IRS1, IRS2, IRX3, ISLR, ISM1, ITGA11, ITGA3, ITGA5, ITGA8, ITPK1, ITPKB, ITPKC, ITPRIP, ITPRIPL2, JADE1, JADE2, JAG1, JARID2, JCAD, JDP2, JMJD1C, JMY, JOSD1, JPH2, JPT2, JRKL, JUN, JUNB, JUND, KANK1, KANSL1, KANSL3, KAT14, KAT5, KAT6A, KAT6B, KATNIP, KBTBD2, KCNA5, KCNC1, KCNC3, KCNE4, KCNK17, KCNK3, KCNK6, KCNK7, KCNMB1, KCTD10, KCTD11, KCTD12, KCTD18, KCTD2, KCTD7, KDM2A, KDM3A, KDM5B, KDM6B, KHNYN, KIAA0040, KIAA0930, KIAA1549, KIAA1614, KIAA1671, KIAA1755, KIAA1958, KIF13A, KIF16B, KIF5B, KIF7, KIRREL1, KLC1, KLF10, KLF13, KLF15, KLF16, KLF2, KLF4, KLF5, KLF6, KLF9, KLHL11, KLHL15, KLHL18, KLHL21, KLHL22, KLHL26, KLHL30, KLHL36, KLHL42, KLHL6, KLHL8, KMT2A, KMT2B, KMT2D, KMT2E, KMT5B, KNOP1, KRABD2, KRABD3, L3MBTL2, LAMB2, LAMC1, LAPTM4A, LARP1, LARP4B, LARP6, LARS1, LATS2, LCAT, LCMT2, LDB1, LDHA, LDLR, LDLRAD2, LDLRAD4, LEMD2, LEMD3, LENG9, LHFPL2, LHFPL6, LIF, LIFR, LIMD1, LIMK2, LITAF, LMOD1, LMTK1, LMTK2, LONP1, LONP2, LOXL1, LPAR2, LPCAT1, LPP, LRCH1, LRFN4, LRP10, LRP3, LRP6, LRPAP1, LRRC14, LRRC24, LRRC25, LRRC27, LRRC32, LRRC4B, LRRC61, LRRC8A, LRRC8B, LSG1, LSM10, LTBP1, LTBP2, LTBR, LURAP1L, LUZP1, LYNX1, LYSMD4, LZTR1, LZTS2, LZTS3, MACF1, MAF, MAFB, MAFK, MAGEH1, MAGI1, MAGI3, MAML2, MAML3, MAP1A, MAP1B, MAP1S, MAP3K10, MAP3K11, MAP3K13, MAP3K3, MAP4, MAP6D1, MAPK11, MAPK7, MARK2, MARS2, MARVELD1, MAST2, MAST4, MAU2, MAVS, MBD3, MBD5, MBNL1, MBP, MBTPS1, MBTPS2, MCAT, MCL1, MCM3, MCU, MECP2, MED10, MED11, MED13, MED13L, MED26, MED28, MED7, MEF2C, MEGF6, MEGF8, MEPCE, MESD, METRNL, MEX3D, MFAP1, MFAP3L, MFHAS1, MFN2, MFRP, MGA, MGAT1, MGAT4B, MGRN1, MIB2, MICAL2, MICAL3, MID1IP1, MIDEAS, MIEF2, MIER1, MIMS1, MINDY1, MIOS, MKI67, MKNK2, MLH3, MLLT1, MLLT6, MMACHC, MMP11, MMP14, MMP16, MMP19, MMRN2, MMS19, MN1, MNMIP1, MOAP1, MOB3A, MOB3B, MOGS, MON1B, MPEG1, MPHOSPH8, MPRIP, MR1, MRFAP1L1, MRGPRF, MRM1, MROH7, MRPL14, MRPL17, MRPL27, MRPL57, MRPS27, MRTFA, MSANTD4, MSC, MSL1, MSL2, MT-ATP6, MT-CO2, MT-CO3, MT-CYB, MT-ND1, MT-ND4, MT-ND5, MTCL2, MTERF4, MTHFR, MTHFSD, MTMR3, MTMR4, MTRES1, MTSS2, MTUS1, MTUS2, MUL1, MXD4, MYBBP1A, MYD88, MYH10, MYH11, MYH9, MYLK, MYO10, MYO15B, MYO18A, MYO18B, MYO1C, MYO1E, MYO9A, MYO9B, MYOCD, N4BP2L1, N4BP2L2, N4BP3, NAA30, NAA50, NAB2, NACAD, NACC1, NACC2, NAGLU, NAP1L5, NAV1, NAV2, NAXD, NCAM1, NCBP2AS2, NCBP3, NCKAP5L, NCLN, NCOA2, NCOA6, NCOR2, NDN, NDRG1, NDST1, NECAB2, NECAP2, NEDD9, NEK6, NEK9, NELFA, NEO1, NET1, NEU3, NF2, NFATC3, NFE2L1, NFE2L2, NFIA, NFIC, NFIL3, NFIX, NFX1, NGF, NGFR, NHERF2, NIBAN1, NIBAN2, NIN, NIPBL, NISCH, NKAPD1, NKD1, NLGN2, NLRC5, NLRP1, NLRX1, NOA1, NOD1, NOL8, NOL9, NOM1, NOP9, NOTCH1, NOTCH2, NPR1, NPR2, NPTX2, NR1D2, NR2F2, NR3C1, NR4A1, NR4A3, NR6A1, NRP1, NRP2, NRXN2, NSD1, NSMCE3, NSMF, NT5C3B, NT5DC3, NTMT1, NTN1, NTN3, NTRK3, NUAK1, NUCB1, NUDCD3, NUDT16, NUDT18, NUFIP2, NUMA1, NUMBL, NUP214, NUP62, NUPR1, NXPE3, NXPH3, NYNRIN, OAF, OBSCN, OBSL1, OCRL, OGA, OGFOD1, OGFOD3, OGFR, OGT, OLFML2A, OLFML2B, OMD, OPA3, OPRL1, OR6V1, ORAI2, ORAI3, ORC5, OS9, OSBP, OSBPL2, OSMR, OSR1, OTUD7B, OTULIN, OXLD1, P2RY11, P2RY2, P3H3, P3H4, P4HB, PABPC5, PADI2, PAF1, PAFAH2, PAG1, PAGR1, PALD1, PALM2AKAP2, PAPPA, PAQR7, PARD3B, PARD6G, PARP14, PARP9, PATZ1, PBXIP1, PCDH1, PCDH10, PCDH12, PCDH17, PCDH18, PCDH19, PCDH7, PCDHB13, PCDHB15, PCDHB16, PCDHB4, PCDHB5, PCDHB9, PCDHGB3, PCDHGB7, PCDHGC3, PCF11, PCGF2, PCMTD2, PCNT, PCNX3, PCYT2, PDCD6, PDCD6IP, PDCL, PDE3A, PDE4A, PDE4B, PDE4D, PDE5A, PDF, PDGFA, PDGFRA, PDIA4, PDLIM3, PDP1, PDP2, PDPR, PDS5A, PEA15, PEAK1, PELI2, PELI3, PELO, PELP1, PER1, PES1, PET100, PEX11B, PEX26, PEX6, PFKFB3, PGAM5, PGAP3, PGAP4, PGAP6, PGGHG, PGPEP1, PHAF1, PHF12, PHF13, PHF21A, PHF3, PHLDA3, PHLDB1, PHLDB2, PHLPP2, PHRF1, PHYHD1, PHYHIP, PHYKPL, PI4K2B, PI4KB, PIAS4, PICK1, PID1, PIEZO1, PIK3C2B, PIK3CA, PIK3CD, PIK3R1, PIK3R4, PIM3, PINK1, PIP4K2B, PIP5K1A, PIP5K1C, PISD, PITPNM2, PITX1, PKD1, PKD2, PKNOX2, PLA2G12A, PLA2G15, PLAGL1, PLCB3, PLCD3, PLCH2, PLD1, PLD4, PLEC, PLEKHA6, PLEKHF1, PLEKHG1, PLEKHG2, PLEKHG3, PLEKHH2, PLEKHH3, PLEKHM2, PLEKHO1, PLEKHO2, PLIN4, PLOD1, PLPP6, PLVAP, PLXDC2, PLXNA1, PLXNA2, PLXNA3, PLXNA4, PLXNB1, PLXNB2, PLXND1, PNMA1, PNMA8B, PNPLA2, POFUT4, POGK, POGZ, POLR1A, POLR1G, POLR2D, POLR3E, POLR3H, POMK, POMT2, POP5, PPARA, PPARD, PPARGC1B, PPIL2, PPIL3, PPM1B, PPM1H, PPP1CB, PPP1R14A, PPP1R15A, PPP1R15B, PPP1R18, PPP1R26, PPP1R37, PPP1R3B, PPP1R3C, PPP1R3D, PPP1R8, PPP1R9B, PPP6R1, PPRC1, PRDM16, PRDM4, PRELP, PRICKLE2, PRICKLE3, PRKAR1B, PRKD2, PRKG1, PRKRIP1, PRMT2IP, PRMT6, PRNP, PRPF31, PRPF4, PRPH2, PRR12, PRRC2A, PRRC2B, PRRC2C, PRUNE2, PSEN1, PSMB4, PSMD4, PSMD7, PTAFR, PTCD1, PTGFRN, PTGIR, PTGIS, PTH1R, PTK2, PTMS, PTOV1, PTP4A2, PTPA, PTPN14, PTPN21, PTPRCAP, PTPRG, PTPRM, PTPRS, PTRH2, PTX3, PUF60, PURA, PUS3, PVR, PWWP2B, PXDC1, PXDN, PXN, PYCR2, PYGO2, QRICH1, QSOX1, QSOX2, R3HCC1, RAB11FIP5, RAB21, RAB35, RAB3GAP1, RAB40C, RAB4B, RAB8B, RAB9B, RABGEF1, RACK1, RAD9A, RAD9B, RAF1, RAI1, RALA, RALGAPA2, RALGAPB, RALGDS, RAMP3, RANBP3, RAP2A, RAP2B, RAPGEF3, RAPH1, RARA, RASD2, RASEF, RASL12, RASSF8, RBBP4, RBM12, RBM12B, RBM15, RBM15B, RBM22, RBM33, RBM38, RBM43, RBM47, RBMS2, RBMS3, RBPMS, RBSN, RCAN1, RECQL4, REEP2, RELA, REPIN1, RERE, RESF1, REST, RETREG1, RETREG2, RETREG3, REV1, REXO1, RGMA, RGMB, RGS16, RGS2, RGS3, RHOB, RHOBTB2, RHOD, RHOG, RHOT2, RHOU, RIC1, RIC8A, RILPL1, RILPL2, RIMS1, RIMS3, RIN2, RIOX1, RLF, RNASE1, RNASEL, RND3, RNF103, RNF13, RNF145, RNF168, RNF19A, RNF19B, RNF213, RNF216, RNF24, RNF26, RNF41, RNPEPL1, ROCK1, ROR1, RP1L1, RPGR, RPL13, RPL15, RPL35, RPL36AL, RPP25L, RPRD2, RPS6KB2, RPTOR, RPUSD1, RRAD, RRAGA, RRBP1, RRN3, RRP1, RRS1, RSF1, RSPRY1, RTL10, RTL5, RTL6, RTL8A, RTL8C, RTN1, RTN4, RUNDC1, RUNX1T1, RUSC1, RUSC2, RWDD3, RXRA, S1PR3, SAC3D1, SACK1G, SACK1H, SACS, SALL2, SAMD4A, SAP130, SASH1, SASH3, SCAF1, SCAF4, SCAF8, SCAND1, SCARA3, SCARA5, SCO1, SCO2, SCRT1, SCUBE1, SCUBE3, SCX, SDC3, SDF4, SDHAF1, SEC16A, SEC61A1, SEC62, SECISBP2L, SELENOO, SELENOP, SEMA3B, SEMA3C, SEMA3F, SEMA4A, SEMA4B, SEPTIN9, SERP1, SERPINA3, SERPINB6, SERPINE1, SERPINH1, SERTAD1, SERTAD2, SERTAD3, SESN1, SETBP1, SETD1B, SETD2, SETD5, SETD6, SETD7, SETDB1, SETX, SF3B3, SFRP5, SGK1, SGSH, SGSM1, SH2B1, SH3BP2, SH3BP4, SH3BP5L, SH3D19, SH3PXD2A, SH3RF1, SH3RF3, SH3TC1, SHANK3, SHB, SHOC2, SHOX2, SHPK, SHROOM3, SIAH1, SIAH2, SIK2, SIK3, SIL1, SIN3A, SIN3B, SIPA1, SIPA1L3, SIRAL2, SIRPA, SIX2, SIX4, SIX5, SKI, SKIL, SLAIN2, SLC10A3, SLC12A2, SLC12A7, SLC12A8, SLC15A3, SLC16A3, SLC1A4, SLC20A2, SLC24A3, SLC25A12, SLC25A29, SLC25A44, SLC25A6, SLC27A3, SLC2A1, SLC2A10, SLC30A4, SLC30A5, SLC35E1, SLC35E2B, SLC35F6, SLC37A4, SLC38A10, SLC39A14, SLC39A6, SLC39A7, SLC39A9, SLC3A2, SLC40A1, SLC41A2, SLC43A2, SLC44A1, SLC44A2, SLC5A3, SLC66A2, SLC7A1, SLC7A5, SLC7A8, SLC9A8, SLFN5, SLIT2, SLTM, SMAD3, SMAD6, SMAD7, SMAD9, SMCR8, SMG1, SMIM12, SMIM15, SMIM3, SMO, SMOC2, SMPD1, SMUG1, SNAPC4, SNED1, SNPH, SNRK, SNRNP35, SNRNP70, SNRPE, SNTA1, SNTB1, SNTB2, SNU13, SNX18, SNX19, SNX21, SNX22, SNX27, SNX29, SNX33, SOCS3, SOD3, SON, SORBS1, SOS2, SOWAHC, SOWAHD, SOX12, SOX13, SOX4, SOX8, SP1, SPARCL1, SPART, SPATA13, SPATA2L, SPEG, SPEN, SPG7, SPIN4, SPINT2, SPIRE1, SPOP, SPOUT1, SPP1, SPPL2B, SPPL3, SPR, SPRED1, SPRED2, SPRED3, SPRY1, SPRY2, SPRY4, SPSB1, SPSB2, SPTBN1, SPZ1, SQLE, SRBD1, SRC, SRCAP, SREK1, SRF, SRRM2, SRSF6, SRSF8, SRXN1, SSH2, SSTR5, ST3GAL1, ST3GAL2, ST6GAL1, ST6GALNAC4, STAC2, STAR, STARD10, STARD13, STARD9, STAT3, STAT6, STAU1, STC2, STEAP3, STEAP4, STIM1, STK24, STK32C, STK35, STON1, STON1-GTF2A1L, STRADA, STRIP1, STX6, STXBP1, SUFU, SUGP2, SULF1, SUMF2, SUOX, SURF4, SURF6, SUSD1, SUSD5, SUSD6, SYDE1, SYNC, SYNE1, SYNGAP1, SYNM, SYNPO, SYNPO2, SYNPO2L, SYVN1, SZRD1, SZT2, TAB1, TAB2, TACC2, TADA2B, TAF1C, TAF3, TAF5L, TAGAP, TANC2, TARDBP, TARS3, TAS1R3, TASOR2, TATDN2, TBC1D10B, TBC1D13, TBC1D16, TBC1D2, TBC1D9, TBCC, TBL1X, TBP, TBX18, TBX2, TBXA2R, TCAF1, TCEAL4, TCEAL8, TCF20, TCIM, TEAD1, TECPR2, TEF, TENM4, TENT2, TENT5A, TENT5B, TENT5C, TERF2, TESK1, TET2, TET3, TEX2, TFE3, TFPT, TGFB3, TGFBRAP1, TGOLN2, THAP11, THAP4, THAP7, THBD, THBS1, THOC2, THUMPD1, TIAM1, TIAM2, TICAM1, TIGD5, TIGD7, TIMP2, TIMP3, TINAGL1, TINCR, TIPARP, TIRAP, TJP1, TJP2, TLCD2, TLCD4-RWDD3, TLE3, TLN2, TLNRD1, TLR2, TLR4, TM9SF4, TMCC1, TMED2, TMED8, TMED9, TMEM11, TMEM115, TMEM119, TMEM121, TMEM127, TMEM140, TMEM160, TMEM169, TMEM186, TMEM192, TMEM200A, TMEM200B, TMEM203, TMEM204, TMEM234, TMEM242, TMEM250, TMEM255B, TMEM259, TMEM263, TMEM43, TMEM44, TMEM51, TMEM87A, TMOD1, TMX4, TNC, TNFAIP1, TNFAIP3, TNFRSF10B, TNFRSF11B, TNFRSF1A, TNFRSF1B, TNIP1, TNK1, TNK2, TNRC18, TNRC6A, TNRC6B, TNRC6C, TNS1, TNS2, TNS3, TNXB, TOB2, TOGARAM1, TOLLIP, TOM1, TOM1L2, TOMM34, TOP1, TOR1A, TOR1AIP1, TOR1AIP2, TOR1B, TOX2, TPBG, TPM1, TPPP, TRADD, TRAF1, TRAF3, TRAF3IP2, TRAF6, TRAK1, TRANK1, TRIB2, TRIM16, TRIM2, TRIM21, TRIM36, TRIM38, TRIM39, TRIM39-RPP21, TRIM44, TRIM47, TRIM52, TRIM56, TRIM8, TRIO, TRIP12, TRMO, TRMU, TRPS1, TRUB2, TSC1, TSC22D1, TSC22D2, TSC22D3, TSC22D4, TSFM, TSHZ1, TSLIG3A, TSPAN9, TSPYL1, TSPYL2, TSPYL4, TSPYL5, TSSC4, TSTD2, TTBK2, TTC28, TTL, TTLL11, TTLL3, TTPAL, TTYH3, TUBB6, TUBGCP6, TULP4, TUSC1, TUSC2, TXNDC15, TYK2, TYW2, U2AF2, UACA, UBA6, UBALD1, UBC, UBE2L6, UBE2O, UBE2QL1, UBE2R2, UBE2Z, UBL4A, UBN1, UBP1, UBTF, UBXN1, UBXN7, UGGT1, ULK1, UPF1, UQCC3, URB2, URGCP, URI1, USF1, USP22, USP24, USP31, USP35, USP4, USP42, USP47, USP53, USP54, UTP14C, UTP3, VAPA, VASN, VCAN, VCF1, VCP, VCPIP1, VEGFA, VEGFB, VEPH1, VPS18, VPS37B, VPS41, VPS9D1, VSIR, WAC, WAPL, WBP1L, WDR26, WDR33, WDR46, WDR55, WDR6, WDR73, WDR81, WDR90, WDR91, WHAMM, WIPI2, WNK1, WRNIP1, WSCD1, WSCD2, WTAP, WWP2, XPO1, XPO6, XRCC2, XYLT1, XYLT2, YAP1, YES1, YTHDC1, YTHDF1, YY2, ZACN, ZBED1, ZBED4, ZBTB1, ZBTB10, ZBTB16, ZBTB18, ZBTB20, ZBTB21, ZBTB22, ZBTB34, ZBTB35, ZBTB37, ZBTB38, ZBTB4, ZBTB42, ZBTB47, ZBTB48, ZBTB6, ZBTB7A, ZBTB7B, ZBTB7C, ZBTB9, ZC3H10, ZC3H12A, ZC3H12C, ZC3H13, ZC3H4, ZC3H7B, ZCCHC14, ZCCHC2, ZCCHC24, ZCCHC3, ZCCHC8, ZDHHC14, ZDHHC3, ZDHHC4, ZDHHC5, ZEB1, ZEB2, ZFHX3, ZFHX4, ZFP36, ZFP36L1, ZFP36L2, ZFP41, ZFP91, ZFPM2, ZFTA, ZFTRAF1, ZFYVE28, ZHX2, ZHX3, ZMIZ1, ZMIZ2, ZMYND8, ZNF121, ZNF133, ZNF134, ZNF136, ZNF142, ZNF148, ZNF212, ZNF263, ZNF275, ZNF276, ZNF281, ZNF282, ZNF296, ZNF316, ZNF317, ZNF318, ZNF35, ZNF362, ZNF384, ZNF394, ZNF395, ZNF407, ZNF445, ZNF462, ZNF469, ZNF48, ZNF496, ZNF497, ZNF503, ZNF516, ZNF526, ZNF544, ZNF548, ZNF574, ZNF579, ZNF592, ZNF605, ZNF608, ZNF609, ZNF615, ZNF618, ZNF621, ZNF622, ZNF623, ZNF625, ZNF629, ZNF638, ZNF641, ZNF646, ZNF653, ZNF662, ZNF687, ZNF7, ZNF70, ZNF700, ZNF703, ZNF704, ZNF71, ZNF724, ZNF740, ZNF761, ZNF786, ZNF827, ZNF83, ZNF830, ZNF845, ZNF853, ZNF865, ZNF875, ZNF891, ZNFX1, ZNRD2, ZSCAN18, ZSCAN20, ZSCAN25, ZSWIM1, ZSWIM6, ZSWIM9, ZZEF1

Column: Table_1.XLSX-Sheet1-Gene_Symbol
Caption: in Figure 1. The differentially expressed m6A-related genes in data pre-processing was shown in **Supplementary File 1**  The differentially expressed m6A-related genes in data pre-processing  Click here for additional data file
Genes (1443): AASS, ABCA3, ABCB4, ABCC3, ABHD5, ABL2, ABLIM1, ABLIM2, ACACB, ACADL, ACOT7, ACTC1, ACTG2, ACTL10, ACTN4, ACVR2A, ACY1, ADAM19, ADAMTSL5, ADARB1, ADAT2, ADAT3, ADCY5, ADCY9, ADGRE2, ADGRG6, ADH5, ADHFE1, ADK, ADPRH, ADRA1B, AEBP2, AFAP1L2, AGAP3, AGPAT5, AGTR1, AGTRAP, AIF1L, AIM2, ALDH1A1, ALDH1B1, ALDH2, ALDH5A1, ALDH6A1, ALG1, ALG14, ALG3, ALYREF, AMMECR1, AMN1, AMOT, AMPH, AMT, AMY2A, ANAPC16, ANGPT1, ANGPT2, ANGPTL4, ANKLE2, ANKMY2, ANKRD29, ANKRD33, ANKRD37, ANKRD46, ANKRD6, ANKS1A, ANKS1B, ANLN, ANO1, ANO6, ANPEP, ANXA10, ANXA11, ANXA3, AOPEP, AP1S1, AP2S1, AP5S1, APBB2, APOO, ARFGEF2, ARHGAP10, ARHGAP12, ARHGAP22, ARHGEF10L, ARHGEF19, ARHGEF39, ARHGEF9, ARMC6, ARPC1B, ARPC5L, ASPM, ASTN2, ATAD3A, ATG7, ATL3, ATOH8, ATP13A2, ATP1B2, ATP1B3, ATP6V0E2, ATP7A, AURKA, B4GALNT1, B9D2, BACH2, BAGE3, BAMBI, BAX, BCKDHB, BCL2, BCL2L12, BCL3, BEND6, BEX2, BEX4, BEX5, BLMH, BMP1, BMPR1A, BOLA2, BOLA3, BOP1, BORA, BRCA1, BRMS1, BTC, BTLA, BYSL, BZW2, C14orf132, C19orf33, C19orf47, C1GALT1, C1QTNF7, C1orf115, C1orf198, C1orf21, C1orf53, C22orf39, C3orf70, C5orf24, C5orf46, C8orf34, CA12, CA4, CABLES1, CACNA1C, CAD, CADM1, CALD1, CAMK2G, CAND2, CAP2, CARD6, CARD9, CARF, CARNS1, CASKIN2, CASQ2, CASZ1, CAV2, CBX7, CCDC107, CCDC121, CCDC138, CCDC146, CCDC167, CCDC34, CCDC73, CCDC74A, CCDC81, CCDC86, CCL16, CCL2, CCN2, CCN4, CCNA2, CCNB1, CCNE1, CCNF, CD276, CD300A, CD302, CD46, CD59, CD68, CD82, CD9, CDC14B, CDC20, CDC50B, CDC7, CDCA4, CDCA5, CDCA7, CDH20, CDH6, CDIP1, CDK2, CDK5, CDKN1A, CDKN1B, CDKN1C, CDKN3, CDS2, CEBPD, CENPE, CENPF, CENPK, CENPN, CENPO, CENPW, CEP41, CEP55, CEP89, CFAP119, CFAP300, CFL2, CHAF1B, CHEK1, CHN2, CHST1, CHSY1, CHSY3, CHTF18, CISD1, CKAP2, CKAP4, CKB, CKS2, CLASP2, CLBA1, CLCF1, CLEC5A, CLIP4, CLK4, CMSS1, CNKSR3, CNN1, CNTN3, COBLL1, COL13A1, COL14A1, COL1A1, COL28A1, COL3A1, COL4A3, COL4A4, COL4A5, COL5A2, COL5A3, COL6A3, COL8A2, COL9A2, COLEC11, COLGALT1, COLGALT2, COQ2, COQ8B, CPB1, CPE, CPEB1, CPEB2, CPEB4, CPED1, CPXM1, CPXM2, CREB5, CREBRF, CREBZF, CRIM1, CRISPLD1, CRY1, CRY2, CRYAB, CRYL1, CSAD, CSE1L, CSNK1D, CSRP1, CSRP2, CTF1, CTSF, CTSL, CX3CR1, CXCL1, CXCL8, CYB561D2, CYB5R2, CYBRD1, CYFIP2, CYP27A1, CYP2U1, CYP39A1, CYP4X1, CYSLTR1, CYTH2, CYTL1, DAAM1, DAAM2, DACT1, DACT3, DAG1, DARS2, DBNDD1, DBP, DCAF13, DDIAS, DDOST, DDX17, DDX39A, DEF6, DENND5B, DEPDC1B, DEPP1, DES, DESI1, DHCR24, DHRS4L2, DHX37, DIDO1, DIP2C, DIPK2A, DLG4, DMD, DMPK, DNAAF11, DNAAF9, DNAJA4, DNAJB11, DNAJB4, DNAJB5, DNAJC3, DNAL1, DNPH1, DOCK3, DOK5, DORIP1, DPCD, DPP3, DSN1, DST, DSTN, DUS2, DUS3L, DUSP14, DUSP26, DUSP8, DYNC1I1, DYNC2I2, DYNLT2B, ECE1, ECHDC2, ECM2, ECRG4, ECT2, EDEM2, EEF2KMT, EFCAB11, EFHD1, EFTUD2, EGFLAM, EID1, EIF4A1, EIF4E2, EIF4E3, EIF4EBP1, ELAPOR2, ELL2, ELOA, ELOVL3, ELOVL6, EME1, EMP3, ENAH, ENC1, ENO1, ENOX2, ENTREP1, EOGT, EPHA4, EPHB1, EPM2A, EPM2AIP1, EPOP, EPS15, ERI2, ESR1, EXD3, EXOSC4, EZH2, F10, F12, F2RL1, FAABTP, FAM107B, FAM110A, FAM13C, FAM174C, FAM180A, FAM181B, FAM20C, FAM217B, FAM50B, FANCG, FAP, FARSA, FAT3, FAXC, FAXDC2, FBLN5, FBXL2, FBXL3, FCER1A, FCGR1A, FEN1, FGFR1, FGL2, FHL1, FHOD1, FHOD3, FIBIN, FILIP1, FILIP1L, FIRRM, FITM1, FJX1, FKBP11, FKBPL, FLNA, FMO3, FMO4, FNBP1, FNBP1L, FNDC4, FNDC5, FOSL1, FOXC1, FOXM1, FOXN3, FPR1, FRAS1, FREM1, FRMD4B, FSTL4, FUCA1, FUCA2, FUOM, FURIN, FUT8, FXYD1, FXYD5, FYCO1, FZD1, FZD7, G6PC3, G6PD, GAB1, GAD1, GADD45B, GALK1, GAP43, GAR1, GAREM1, GARNL3, GART, GAS6, GASK1B, GATAD2A, GBP4, GCAT, GCNT2, GDF10, GEM, GGCT, GGH, GGTA1, GINS2, GINS3, GJC2, GK, GLCCI1, GLRX, GLS, GLYCTK, GMNN, GMPPB, GNAI1, GNB5, GOLGA6B, GOLGA8B, GOT2, GPATCH4, GPC4, GPC5, GPD1L, GPER1, GPNMB, GPRC5A, GRAMD2B, GRIA2, GRK5, GRWD1, GSN, GSTM3, GSTZ1, GTF3A, GUCA2A, GUF1, GULP1, H1-2, H2AC18, H2AC19, H2AC20, H2AX, H2BC5, HABP4, HACD1, HAMP, HAND2, HAS2, HCFC1R1, HDAC5, HELLS, HGF, HGH1, HIF1A, HILPDA, HIPK2, HK2, HLA-DOB, HLA-DPA1, HLF, HMBS, HMGA1, HMGB3, HMOX1, HNRNPF, HOGA1, HOMER3, HOXA2, HRCT1, HROB, HSD17B14, HSD17B8, HSF4, HSPA2, HSPA4L, HSPB2, HSPB6, HSPB7, HSPB8, HTR2B, HYAL3, HYI, HYOU1, ICAM3, ICOSLG, ID2, IER3, IFI30, IFI44L, IFIT1, IFIT5, IFRD2, IFT56, IGFBP3, IGIP, IGSF3, IGSF9B, IKBIP, IKBKE, IL17D, IL1R1, IL6, ILK, IMP4, IMPDH1, INCENP, INMT, INPP5A, INSYN1, IPO4, IQCN, IQSEC1, IRAG1, IRAK1, IRS2, ITGA2, ITGA5, ITGA7, ITGA8, ITGA9, ITGB3BP, ITM2C, ITPA, ITPKC, ITPR1, JAK2, JAM2, JMY, JOSD2, JPH2, JPT1, JUNB, KANK1, KANSL1L, KAT2B, KAZALD1, KBTBD7, KCNA5, KCNAB1, KCNB1, KCNK17, KCNMA1, KCNMB1, KCNN4, KCTD10, KCTD12, KDELR2, KHSRP, KIAA1671, KIF11, KIF14, KIF15, KIF20A, KIF20B, KITLG, KLHDC1, KLHL23, KLHL3, KLHL42, KLK1, KNOP1, KNSTRN, KNTC1, KPNA2, KPTN, L3MBTL1, LAGE3, LAMA3, LAMA5, LAMB1, LATS2, LBH, LCAT, LDAF1, LDLR, LDLRAD4, LDOC1, LEPR, LETM1, LGALS2, LGI1, LGR6, LHFPL2, LHFPL6, LIFR, LIG1, LILRA6, LIMCH1, LIMK1, LIMK2, LIMS2, LIN7B, LIPT1, LMCD1, LMNB2, LMO3, LMOD1, LMTK3, LONRF1, LONRF2, LPCAT3, LPP, LRIG3, LRMDA, LRP5, LRP8, LRR1, LRRC1, LRRC20, LRRC45, LRRC59, LRRN1, LTBP4, LURAP1L, LXN, LY6H, LYPLA2, LYRM9, LYST, MACF1, MAD2L1, MAD2L2, MAFB, MAMDC2, MAP2, MAP3K7CL, MAPK13, MAPK4, MAPKAPK3, MAPT, MARK1, MATN2, MBNL1, MBOAT7, MC1R, MCAM, MCM2, MCM4, MCM5, MCTS1, MED13, MEDAG, MEF2A, MEF2C, MEF2D, MEGF6, MELK, MEOX2, METTL1, MFAP4, MFSD12, MGST3, MIB1, MICALL1, MIF, MINDY2, MIPEP, MIS18A, MITF, MKX, MLEC, MLKL, MLLT11, MMAA, MMP23B, MN1, MOAP1, MOCOS, MORC3, MORN2, MPC1, MPDU1, MPP2, MPP7, MPV17L2, MRAP2, MRGPRF, MRPL12, MRPL15, MRPL2, MRPL37, MRPL52, MRPS12, MRPS2, MRTO4, MS4A2, MSANTD3, MSC, MSRB3, MT1A, MT1E, MT1F, MT1G, MT1M, MT1X, MT2A, MTFP1, MTHFD1L, MTMR11, MUC1, MVB12B, MVP, MXRA7, MYBBP1A, MYBL1, MYC, MYDGF, MYH10, MYH11, MYL9, MYLIP, MYLK, MYLK4, MYO1F, MYOCD, MYOM1, MYOZ1, MYOZ2, MYRFL, MYRIP, N4BP2L1, N4BP2L2, NACC2, NAMPT, NANS, NAT14, NBEA, NCALD, NCLN, NDC1, NDP, NDUFA10, NEDD9, NEK6, NET1, NEXN, NFIA, NFKB2, NFKBIE, NFKBIZ, NHS, NIBAN1, NIBAN2, NICOL1, NID2, NIP7, NIPAL1, NLGN1, NLN, NLRP12, NME1, NNMT, NOC2L, NOCT, NOD1, NOLC1, NOP14, NOP16, NOP2, NOP56, NPAS2, NPC1L1, NPM3, NPNT, NPR3, NPRL3, NPY5R, NR1D2, NR3C2, NRAS, NRBP2, NRGN, NRIP3, NSUN7, NT5DC2, NT5DC3, NTF3, NTMT1, NTN1, NTN4, NUDT5, NUP50, NUSAP1, NXN, NXPH3, ODAD3, ODC1, OGN, OIP5, OLFML2A, OLR1, OMD, OPRK1, OPTN, OR4K13, OSBPL1A, OSBPL2, OSM, OSMR, OSR2, OTUD1, OXCT1, OXR1, P2RY11, P2RY6, P3H2, P3H4, PABIR1, PAFAH1B3, PAICS, PALLD, PAM, PAPSS2, PAQR4, PARD6A, PARD6G, PARM1, PARPBP, PATE3, PATJ, PC, PCDH7, PCDHB10, PCDHB4, PCED1B, PCGF5, PCNA, PCSK7, PDCD6IP, PDE3B, PDE5A, PDE8B, PDGFD, PDIA4, PDIA6, PDLIM3, PDLIM5, PDSS1, PDZD4, PDZK1IP1, PDZRN3, PDZRN4, PEMT, PER2, PER3, PES1, PFAS, PFN2, PGAM5, PGD, PGM3, PGM5, PGR, PHC2, PHLDA1, PHLDA2, PI15, PID1, PIERCE1, PIGW, PIK3C2A, PIK3C2B, PIMREG, PIP4K2A, PIP4P2, PITPNM1, PKD1, PKD2, PKDCC, PKHD1L1, PKM, PKNOX2, PLAU, PLAUR, PLCB4, PLD5, PLD6, PLEK2, PLEKHA7, PLEKHB1, PLEKHG4, PLEKHH2, PLIN2, PLIN3, PLK4, PLN, PLOD1, PLOD2, PLS1, PLS3, PLSCR4, PMEPA1, PMM2, PNMA3, PNMA8A, PNPLA7, POC1A, PODN, POGLUT2, POLA2, POLD1, POLE2, POLQ, POLR2J, POP1, POPDC1, PPAN, PPAT, PPBP, PPFIA2, PPM1B, PPM1H, PPP1R12A, PPP1R12B, PPP1R14A, PPP1R14B, PPP1R3C, PPP1R9B, PPP2CB, PPP2R1B, PPP2R2B, PRC1, PRDM16, PRELID1, PRELP, PREPL, PRG2, PRIM1, PRKG1, PROCR, PROM1, PRPH, PRR32, PRRT2, PRRX1, PRSS3, PRUNE2, PSAT1, PSMC3IP, PSME4, PSMG1, PSPH, PTGR1, PTGS1, PTPRO, PTPRS, PTRH1, PTTG1, PURA, PUS1, PUS7, PXDC1, PXYLP1, PYCR1, PYGL, R3HDM4, RAB13, RAB18, RAB23, RAB38, RAB4A, RAB6B, RAB9B, RACGAP1, RAD51AP1, RAD54L, RAI2, RALGPS1, RAMP1, RAN, RANBP1, RANGAP1, RARRES2, RASD2, RASGRP2, RASL11A, RASL11B, RASL12, RAVER2, RBBP8, RBM12B, RBM20, RBM27, RBMS3, RCAN2, RCC2, RCN3, RECQL4, REEP1, REM1, RERG, RERGL, RFC2, RFC3, RFC4, RFX2, RGS1, RGS11, RGS2, RGS5, RHOU, RIMKLB, RIMS3, RMI1, RMI2, RMP64, RNASE4, RNASEH2A, RNF115, RNF122, RNF141, RNF146, RNF180, RPL29, RPL34, RPL36A, RPP40, RPS21, RPS7, RPUSD1, RRAS, RRP12, RRP7A, RRS1, RTL5, RTP4, RUNX1, RUVBL1, RYR2, S100A10, S100A11, S100A16, S100A3, S100A8, SARS2, SASH3, SAT1, SBNO2, SBSPON, SCHIP1, SCIN, SCO2, SCRG1, SCX, SDF2L1, SDK1, SDSL, SELENOP, SEMA3B, SEMA4B, SERAC1, SERPINA1, SERPINA3, SERPINB8, SERPINE1, SERPINH1, SERPINI1, SERTAD4, SESN3, SF3B3, SFRP1, SFRP4, SFXN1, SGCD, SGMS1, SGMS2, SGSM1, SH2B2, SH3BGR, SH3BGRL, SH3BGRL3, SHC1, SHC4, SHISA3, SHMT2, SHQ1, SHROOM3, SLAIN1, SLC13A1, SLC16A10, SLC16A3, SLC1A5, SLC20A1, SLC22A3, SLC22A4, SLC24A3, SLC24A4, SLC25A15, SLC25A19, SLC25A22, SLC25A23, SLC25A39, SLC25A4, SLC2A12, SLC2A6, SLC35B1, SLC35B2, SLC35E4, SLC36A1, SLC38A10, SLC38A11, SLC38A5, SLC38A7, SLC39A14, SLC39A7, SLC40A1, SLC43A2, SLC43A3, SLC50A1, SLC52A2, SLC5A6, SLC6A1, SLC6A9, SLC7A1, SLC7A5, SLC7A8, SLIT2, SLMAP, SLX9, SMAD9, SMARCB1, SMDT1, SMIM8, SMOC2, SMOX, SMTN, SNAI2, SNTA1, SNX1, SNX8, SOCS3, SOD2, SOD3, SORBS1, SORBS2, SORT1, SOX12, SOX15, SOX4, SOX8, SP4, SPA17, SPARC, SPARCL1, SPC24, SPCS3, SPDL1, SPHK1, SPINT2, SPOPL, SPOUT1, SPP1, SRGAP1, SRM, SRPRB, SSH3, SSPN, ST3GAL2, ST6GALNAC4, STEAP1, STEAP3, STK10, STK16, STK38L, STOX2, STX1A, STYXL1, SUN1, SUV39H1, SVEP1, SVIL, SWSAP1, SYNC, SYNGR1, SYNM, SYNPO2, SYT11, SYTL2, TACC3, TAF4B, TANC1, TARBP2, TARDBP, TBC1D1, TBC1D16, TBL1X, TC2N, TCEAL1, TCEAL2, TEAD4, TEDDM1, TENT5B, TERF1, TFAP4, TFPI, TFPI2, TFRC, TGFBI, TGM2, THBD, THG1L, THOP1, THSD4, THUMPD2, TIMELESS, TIMP1, TIMP2, TIMP3, TINAGL1, TIPIN, TJAP1, TK1, TKT, TLCD3A, TLE1, TM7SF2, TMED9, TMEM106B, TMEM132A, TMEM132B, TMEM141, TMEM144, TMEM158, TMEM178A, TMEM38A, TMEM47, TMEM63B, TMEM8B, TMT1B, TMTC1, TNC, TNFAIP6, TNFRSF10D, TNFRSF11B, TNFSF12, TNFSF9, TNIP2, TOB1, TOMM34, TOMM40, TOR1AIP1, TP53BP2, TP53I11, TP53I3, TPD52L1, TPI1, TPM1, TPX2, TRAF2, TRAF3IP2, TRAF5, TRAF7, TRIAP1, TRIB3, TRIM23, TRIP13, TRMT11, TRPC1, TRPV2, TSPAN17, TSPAN2, TSPAN5, TSPYL4, TTC14, TTC39C, TTK, TTLL12, TTLL7, TUB, TUBA3D, TUBB3, TUBG1, TUFT1, TWSG1, TXNDC16, TXNDC17, TYMP, TYMS, UACA, UAP1, UBA2, UBASH3B, UBE2C, UBE2T, UBFD1, UBL3, UBTD1, UBXN11, UBXN8, UCK2, UGDH, UHRF1, ULK3, UNC13C, UNC5B, UPP1, UQCC2, USP47, VAMP1, VAMP2, VARS1, VARS2, VDR, VGLL3, VIPR1, VIPR2, VLDLR, VMP1, VPS13A, WASF3, WDHD1, WDR12, WDR18, WDR4, WDR54, WDR81, WDSUB1, WFDC1, WFS1, WRAP53, WTIP, WWP2, XRCC3, XXYLT1, XYLB, YAP1, YARS1, YIF1B, YPEL1, ZBTB20, ZBTB21, ZBTB32, ZBTB40, ZBTB47, ZC3H12A, ZDHHC11, ZDHHC16, ZDHHC17, ZDHHC24, ZDHHC9, ZEB1, ZFAND1, ZFPM2, ZMYND19, ZNF10, ZNF154, ZNF230, ZNF235, ZNF25, ZNF350, ZNF362, ZNF365, ZNF385B, ZNF418, ZNF469, ZNF471, ZNF540, ZNF573, ZNF593, ZNF683, ZNF695, ZNF704, ZNF83, ZNRD2, ZNRF3, ZSCAN31, ZWILCH, ZXDA, ZXDB
